Gene lists read by software from the paper's tables and supplementary files (Rummagene). Names were converted to human gene symbols, whatever the organism studied; row order is not kept.

Genes (27): APP BCAN CEND1 ELAVL3 ENO2 GABRA1 GFAP GRIN1 KCNJ9 KIF5A MAPT MBP MOBP MT3 NCAN NEFH NEFL OPALIN PLP1 PSD2 S100B SNAP25 SNCB SPTAN1 STMN2 TNR UCHL1
Column: nihms-2030980.nxml-Table_1-Gene; nihms-2030980.nxml-Table_5-Gene

Paper: PMC11580823
